Paper: PMC12852035
Gene lists read by software from the paper's tables and supplementary files (Rummagene). Names were converted to human gene symbols, whatever the organism studied; row order is not kept.

Column: fimmu-16-1718107.nxml-Table_1-Gene
Genes (18): ACD, CTC1, DCLRE1B, DKC1, NAF1, NHP2, NOP10, PARN, POLA1, POLA2, POT1, RPA1, RTEL1, STN1, TERT, TINF2, WRAP53, ZCCHC8
